Paper: PMC10638512
Source: Rummagene, which extracts columns of genes from supplementary tables. Genes are given as human symbols even where the study used another organism, and not in the table's order.

Column: mmc3.xlsx-Table_S2_siRNA_library_used-Unnamed_1
Caption: Multimedia component 3
Genes (837): RNF217, TRAF1, UBA52, TRIM63, SPSB4, FBXO42, KLHL5, NEDD4, RNF180, SNX9, MDM4, ASB11, DCST1, DCAF8, RNF138, PCGF1, RNF7, DTNB, ASB10, HSPA8, KLHL40, PCBP2, OTUD7A, ELOB, RNF31, RNF112, ZBTB7A, UBE4B, RAB40B, ZBTB25, RNF150, FBXO4, UBE2J1, RFPL1, FBXO25, DTX2, NHLRC1, RNF169, SOCS1, UBE2U, UBE2R2, SOCS3, CUL4B, KCNA6, CCDC50, RNF34, KCTD21, HDAC6, DIO2, CDC16, RSPRY1, CBX4, CDC26, RNF144A, AMFR, FBXO36, TRIML1, TRAF7, DCAF12L2, SPSB2, TRIM52, TULP4, ZFAND6, RNF141, SH3RF1, RAG1, MEX3C, RCHY1, PJA2, TRIM17, DTX3L, ABTB2, KCTD4, RNF168, UBE2G1, PPARGC1A, KCTD14, CDC27, TNK2, HACE1, WDR26, TRIM21, TRAF4, MKRN2, ZNRF3, ANAPC10, DERL1, TRIM49, ANKFY1, SLX4, TRIM4, KCNG1, UBE2NL, TRIM10, KCNA2, KCNS2, ASB18, TRAF3, UBE3D, CCNB1, PDE4D, NAA11, ZSWIM2, KLHL30, KLHL6, RLIM, SHARPIN, FBXO3, PCGF3, FANCL, ZNRF1, TRIM68, TRIM64, FBXO27, SPSB1, STAT2, ZBTB49, TRIOBP, TRIM65, RAB40C, BRAP, DCAF5, IBTK, POLR2A, NEURL4, ASB14, FBXL16, RIGI, RNF130, KCNC4, TRIM27, TNFAIP3, DRP2, FBXO32, MKLN1, ARK2C, KCNB2, SOCS4, NACC2, HLTF, RNF111, FBXL4, BOK, FBXO7, FBXW4, UNK, RNF152, KBTBD11, RNF135, MARCHF8, HERC1, BTRC, LONRF1, KCND3, SIAH1, WSB2, FBXW5, TRPC4AP, UBE2Q1, TRIM15, VPS41, BACH1, TP53, FBXL18, ZYG11A, NEDD4L, KCTD10, UBR5, DTX1, XIAP, RNF121, RAB40A, ARMC8, UBE2L3, RNF24, ZBTB8A, ZBTB40, PSMA3, ZBTB22, SPOP, KLHL29, ASB13, ABTB3, FBXO11, EGFR, ZBTB11, DDB1, RNF44, BMI1, UBE2M, FBXO9, BTBD6, KCND1, RNF139, TRIM45, TRIM39, RABGEF1, DYTN, RNF115, PEF1, NSMCE1, UBE2S, ANKIB1, EIF4E2, LRSAM1, DCAF12L1, FBXL6, HM13, UBE2V1, KCNA3, WDSUB1, UBB, TRIM42, CUL5, KLHL36, BTBD2, RNF10, KLHL32, CBLB, MARCHF6, DET1, RNF11, TNFRSF14, PIAS2, BLZF1, FBXL8, ATP6V0C, MYCBP2, FBXO15, FBXL22, DDB2, CISH, ZBTB17, BCL10, TNFAIP1, DCAF4, GMCL1, FBXL2, LONRF2, DDRGK1, CGRRF1, RNF2, RNF175, HECTD2, TRIM69, FBXL13, SH3RF2, KLHL10, KLHL15, RNF114, BTBD3, ARMC5, TRIM22, SOCS2, ZBTB18, PINK1, ZBTB44, ZER1, KCNRG, NEURL2, TRIM8, FBXO33, UBE2A, PELI1, MAP3K1, KLHL26, RBCK1, CNOT4, KCNC3, FBXO24, VCP, FBXO41, MAGEA2, CBL, PELI3, FBXO6, FBXW11, RNF157, ANAPC11, DCAF1, CDKN1A, KLHDC2, ZFAND3, UBE2I, CASC3, RNF149, TRIP12, TRIM26, MNAT1, UBE2D3, ZBTB48, ZBTB6, KIAA1586, RANBP10, BCL6, KLHL24, ZBTB3, USP33, RRAGA, FBXO28, HECTD3, ZBTB26, FBXL19, ATXN3, BIRC3, ZBTB38, KCMF1, DCAF11, KCNG3, ZBTB5, SPOPL, UBE2J2, UBE2Q2, KDM2A, UBC, RNF32, UBOX5, RNF212, HSP90AA1, FBXW7, IVNS1ABP, BTBD1, MARCHF9, UBE3B, MARCHF11, TRIML2, ZBTB33, KLHL9, ZBTB4, RING1, WSB1, MID2, TRIM3, ANAPC13, KBTBD12, DCUN1D2, KCTD8, NSD2, FBXO22, KCTD16, DCAF6, GZF1, TRAF2, SMAD7, HECW2, TRIM60, RFPL2, ARIH2, BTBD9, LZTR1, KLHL12, ZBTB14, NSMCE3, RFPL4B, MARCHF10, OTUD7B, TRIM67, ZYG11B, KLHL22, ZBTB7C, KLHL4, TRIM56, ZBTB10, KLHL21, PELI2, BIRC6, RNF128, MYLIP, FBXO44, CDC34, RNF183, KCNV1, FBXO30, ASB2, CDKN1B, ZNRF2, RNF122, PCGF5, CCIN, TRAF6, KLHL13, SHKBP1, HIF1A, TRIB2, BTBD8, RNF123, KCNA4, RNF14, TRIM38, DCAF10, SPART, BTBD17, DDA1, FZR1, SYVN1, COP1, YPEL5, NOSIP, ANAPC15, SMAD6, RNF125, ZNRF4, SF3B3, HERC3, MIB2, MARCHF1, PRKDC, RNF181, RNF5, ABTB1, IRF2BPL, WWP1, KCTD2, ASB12, SKP2, RNF215, RNF144B, UBE2W, EPM2A, RPA2, VHL, NSMCE2, RBBP6, WASHC1, BTBD7, KBTBD2, RNF39, ZBTB37, FBXO40, LONRF3, KCTD6, UBE2B, BRCA1, LNX1, MARCHF5, DCAF17, RNF4, KLHL38, CXCR4, FBXO16, RNF133, VPS11, BARD1, UBE2E2, RNF113B, CBLL2, UBE2H, ZBTB24, MALT1, KCNS3, KLHL11, JADE2, SOCS5, HIC1, KEAP1, TRIB1, FBXO5, DZIP3, CUL1, FBXO46, CBLL1, ZNF598, ZBTB21, HGS, KLHL8, ZBTB45, NAE1, DNM1L, KCNA1, UBE2N, PPP1R11, TRIM6, DCUN1D4, ZBTB9, KLHL34, ZBTB20, KLHL31, VPS18, MGRN1, CACYBP, RHOBTB1, RNF145, SHPRH, RNF41, RNF182, RNF213, RNF26, PCGF2, KLHL2, DPF1, NLK, TRIM33, CDC23, PPIL2, ANAPC16, ZFP91, TRIM59, RNF185, ZFAND5, TRIM61, KCNA10, MDM2, KLHL3, RNF20, STUB1, UBE3C, TRIM71, ANAPC5, RHOBTB3, FBXL5, KCND2, RNF207, ZFAND4, TRIM58, KCTD3, CCNB1IP1, RNF19A, RCBTB1, UBE2V2, DBT, GLMN, OSTM1, RHOBTB2, UHRF2, LNX2, TRIM24, RNF103, DCAF13, ZBTB2, ASB15, KCTD12, TRIM25, FBH1, KLHL28, ZBTB41, KCTD20, SQSTM1, HERC5, COMMD1, KLHL42, KLHL14, DCAF15, ISG15, FBXL15, KLHL1, RNF43, BTBD10, ASB9, ZBTB1, ELOA, ARRB1, RNF17, FBXL20, RNF166, RNF187, HECTD1, FBXW8, BCL6B, UBXN1, KLHL23, HERC2, AXIN2, KLHL33, FZD5, KCTD15, FBXL7, DCAF7, KLHL20, KLHL25, RFPL3, TRIM43, RANGAP1, TRIM7, MUL1, TRIM32, CDC20, RNF186, PRPF19, RAB40AL, AREL1, RNF38, KCTD5, ARRB2, RBX1, AICDA, RNF208, BAG6, MC4R, GAN, CDH1, NEURL1B, UBR7, ASB17, CCNF, RFFL, UBE2T, SCAMP3, ENC1, MARCHF4, ASB5, KBTBD8, SPSB3, UBE4A, HECTD4, DAXX, PJA1, GID4, UBE2O, TRAIP, SUMO1, KCTD1, UBE2E1, UBE3A, SH3RF3, FBXO2, TRIM74, PML, LMO7, KCNB1, IKBKE, ASB8, ANAPC4, SMURF1, BRCC3, MID1, TRIM31, ASB3, XRCC5, KCTD17, RC3H2, KLHL41, TSG101, FBXO31, TMEM129, PARP9, RNF216, RIPK3, FBXO39, UBE2F, ZBTB46, G2E3, PEX10, ANAPC7, RNF13, FBXO21, DCAF8L2, RNF8, ATRX, UBE2D4, UBR3, TRIM5, RNF170, OTUB1, PA2G4, FBXO45, MKRN3, RNF167, TRIM35, ASB16, PCGF6, BIRC2, SOCS6, ANAPC1, TRIM28, HUWE1, ZBTB32, KCNA7, DCAF16, BABAM2, CRBN, CAND1, NEDD8, RFWD3, IRF2BP1, LTN1, TRIM46, FBXL14, GID8, RNF25, SOCS7, WDR59, KBTBD7, KLHL18, BIRC7, KCTD13, CUL2, FBXO8, FBXO17, KCNC2, UFL1, ASB6, UHRF1, MARCHF3, RAD18, HERC6, TOPORS, RELA, PIAS3, MC1R, DCAF8L1, CUL4A, TRIM2, CHFR, TRIM73, PRKN, TRIM37, RICTOR, HECW1, UBE2K, TRIM11, RNF113A, DCUN1D1, CBLC, ECT2L, TRIM48, UBE2D2, KBTBD6, ERCC8, KCNC1, TRIM23, GTF2H2, PATZ1, WDTC1, TTC3, TRIM47, DTL, KCNA5, SRC, BFAR, RNF40, RNF151, KLHL27, ITCH, RNF126, NEURL1, ZBTB16, TRIM54, AXIN1, UBR2, UBR4, RPS27A, PSMD1, ASB4, ZBTB39, FBXO10, ANAPC2, MSL2, UBE2G2, RANBP9, LGALS3BP, SKP1, MKRN1, SMAD5, HIC2, UBE2D1, DTX3, MAEA, UBR1, ZNF451, RMND5A, RNFT1, RAPSN, PIAS1, UBE2L6, STAM, TRAF5, RNF148, TRIM50, RANBP2, RC3H1, KBTBD4, FBXO38, EGR2, PDZRN4, NFKBIA, PLRG1, FBXW2, DTX4, RCBTB2, TRIM72, MARCHF2, SUMO2, AURKA, TRIM9, CUL7, DYRK2, FBXL3, RNF146, SIAH2, CPSF1, CUL9, MAGEC2, TRIM41, MIB1, FBXO34, MARCHF7, ZBTB7B, KLHL7, HERC4, KDM2B, UBE2E3, BACH2, NACC1, KLHL17, TRIM55, KCNS1, CLU, ASB1, TRIM62, ARIH1, RNF220, PIAS4, MYNN, TRIM13, DCAF12, C10orf90, IKBKG, KBTBD3, TRIM40, ATG3, CUL3, ZBTB43, USP7, SMURF2, RNF6, FBXL17, KCTD9, FBXL12, RNF19B, PDZRN3, CHEK2, UBE2C, ASB7, PHF7, APBB1, CORO2B, ZBTB35
